Paper: PMC2783745
Source: Rummagene, which extracts columns of genes from supplementary tables. Genes are given as human symbols even where the study used another organism, and not in the table's order.

Column: v1.xml-Table_2-Gene_Symbol
Genes (46): PSCA, CNTN5, GSG1L, CD274, ATRNL1, MMEL1, LSAMP, CNTN1, DSCAM, PCDH9, CDH13, IL9, IGSF11, COL14A1, EPHA5, LGI1, CDH5, AKR1C1, DLK1, IGFBP2, NPVF, GJD2, GDPD4, CAPRIN2, VCAM1, DKK3, COL3A1, BTNL2, SLITRK1, OLFML2B, CD99, CBLN4, ANOS1, PMP22, WIF1, LRRTM3, CAMP, CD99L2, GAS6, TNFSF13B, NYX, PNOC, RELN, EGFL6, DKK2, SERPINI1

Column: v1.xml-Table_3-Gene_symbol
Genes (18): GDPD4, CNTN5, SLITRK1, LRRTM3, COL3A1, CAPRIN2, CD99, DKK2, EDIL3, ATRNL1, LSAMP, MMEL1, CD99L2, OLFML2B, RELN, GSG1L, DSCAM, PNOC
